Paper: PMC9143103
Gene lists read by software from the paper's tables and supplementary files (Rummagene). Names were converted to human gene symbols, whatever the organism studied; row order is not kept.

Column: sensors-22-03845.nxml--Positions
Caption: The results for the detection of the tool’s final-end coordinates are shown in **Table 1**  Detected tool’s final-end coordinates (in mm)xTumorp2p3p4p5p6p7p8
Genes (3): EXOSC10 EXOSC2 EXOSC9
